Paper: PMC5872362
Source: Rummagene, which extracts columns of genes from supplementary tables. Genes are given as human symbols even where the study used another organism, and not in the table's order.

Column: jcdd-05-00014.nxml--PDE_Family
Caption: a variety of processes essential for the proper functioning of the heart and vasculature (**Table 2**)  Overview of the PDE families expressed in the cardiovascular system and the corresponding cardiovascular processes that they regulatePDE1APDE2APDE3APDE4APDE5APDE8APDE9A
Genes (9): PDE1B, PDE4C, PDE5A, PDE3B, PDE1C, PDE4D, PDE4A, PDE4B, PDE8B

Column: jcdd-05-00014.nxml--PDE_Gene
Genes (7): PDE4A, PDE3A, PDE5A, PDE8A, PDE2A, PDE9A, PDE1A
